Source: Rummagene, which extracts columns of genes from supplementary tables. Genes are given as human symbols even where the study used another organism, and not in the table's order.

Genes (238): ACSL4, ACTB, ADAR, ADNP, ADSL, AFF3, AFF4, AGRN, AHDC1, AIFM1, ALDH7A1, ALG1, AMPD2, ANK3, ANKHD1, ANKRD11, ANKRD17, APOB, ARHGEF9, ARID1B, ASH1L, ASXL3, ATP1A1, ATP1A2, ATP2B2, ATRX, AUTS2, B4GALNT4, BCL11B, BDNF, CACNA1A, CACNA1H, CAMTA1, CASR, CCDC22, CCDC88C, CDH8, CDK13, CHAMP1, CHD2, CHD4, CHD5, CHD8, CHRNA2, CHRNA4, CHRNB2, CIC, CIT, CLN8, CNTN4, CNTNAP2, COL11A2, COL4A2, COQ6, CREBBP, CSF1R, CTCF, CTNNB1, CTSA, CTSF, CUL4B, DDX3X, DEAF1, DEPDC5, DLG4, DNMT3A, DOCK4, DPH5, DPP10, DSP, DUOXA2, DYNC1H1, DYRK1A, ELP2, EP300, EPS8, EZH2, FAAH2, FAT2, FBXO31, FBXW11, FLG, FMN2, FOXG1, FOXP1, FOXRED1, GABRA5, GABRB3, GALC, GATAD2B, GCDH, GDI1, GJB2, GJC2, GLI2, GLRA1, GNAO1, GRIA1, GRIK2, GRIN2A, GRIN2B, GRIN2D, HECW2, HEPACAM, HERC2, HFE, HIVEP2, HNRNPU, IGLL1, ITPR1, JAM3, JMJD1C, KANSL1, KAT6A, KCNB1, KCNC2, KCNH1, KCNK9, KCNMA1, KCNQ2, KCNQ3, KDM5B, KDM5C, KIDINS220, KIF1A, KIF4A, KMT2A, KMT2C, KMT2D, LAS1L, LIAS, MAGEL2, MAPK8IP3, MBD5, MED12, MED13L, MED23, MID1, MLC1, MT-ND4, MYMK, MYT1L, NAGLU, NBEA, NCF4, NEGR1, NFIX, NIPA1, NIPBL, NKAP, NLGN3, NOTCH1, NPRL2, NPRL3, NRXN2, NSD1, NT5C2, OFD1, OGT, OPHN1, PAFAH1B1, PAX5, PAX6, PCDH19, PDE4D, PDS5A, PIGG, PIK3CA, PLXNA3, POGZ, POLG, POU4F3, PPP2R1A, PRICKLE1, PTCH1, PTEN, PTPN11, RAB3C, RAI1, RBM10, RPGRIP1L, RPL10, RYR1, SATB2, SCN2A, SCN8A, SCP2, SET, SETBP1, SETD2, SETD5, SHANK3, SIN3A, SLC12A5, SLC2A1, SLC6A1, SLC6A8, SMARCA2, SMC1A, SNTG2, SON, SPAST, SPG7, SPTAN1, SRPX2, STAG1, STAG2, STXBP1, SYN1, SYNGAP1, SZT2, TAF1, TBL1XR1, TBX1, TGM1, TMLHE, TNR, TPO, TRIO, TRIP12, TRPM3, TSHZ3, TSPAN7, TUBB2A, TUBB2B, TUBB3, TUBB4A, UGT1A1, USP9X, VPS13D, WAC, WDFY3, ZBTB18, ZDHHC9, ZEB2, ZIC2, ZMYND11, ZNF711
Column: 11689_2024_9530_MOESM2_ESM.xls-Additional_File_1-Brain_Gene

Paper: PMC11022437
